Gene lists read by software from the paper's tables and supplementary files (Rummagene). Names were converted to human gene symbols, whatever the organism studied; row order is not kept.

Genes (5): GAPDH, IFIH1, OASL, RIGI, SMOC1
Column: ANIE-65-e9746658-s001.pdf-2-Target

Paper: PMC13618269
